Paper: PMC13606556
Source: Rummagene, which extracts columns of genes from supplementary tables. Genes are given as human symbols even where the study used another organism, and not in the table's order.

Column: v1.xml-Table_4-Gene
Genes (12): ACACA, ACACB, BTN1A1, FASN, GPAM, INSR, LPL, PRLR, SCD, STAT5B, THRSP, XDH
